Source: Rummagene, which extracts columns of genes from supplementary tables. Genes are given as human symbols even where the study used another organism, and not in the table's order.

Genes (211): THADA, LIMK2, ARID4A, ITM2B, ZNF112, HLA-DOA, GCNA, MECP2, RBBP9, RASGRP4, OR10AD1, JUN, HTR1E, PPARD, RAMP2, PILRA, F11R, TICAM1, BTN2A2, CT55, KCNAB2, DACH1, KCND3, SPRN, THYN1, GTF2A1, CFAP206, UVRAG, VWA3A, WWOX, TNFAIP3, CCL3L1, ANG, POTEE, PPFIA1, CTNNB1, LSR, CXCR2, INPP4A, NLRP3, NEDD4L, RGS17, FLYWCH1, LRTOMT, LTF, DEFB116, KSR2, MUC4, S100A13, PRKG1, LTA, USP2, FCRL5, ZC3H11A, NEDD9, ASL, DSTYK, ABCA9, EGR3, TREML1, CCN2, RDM1, NEFL, USP30, FBXW5, CARD16, BCL3, ITGA11, SNCA, MXI1, HDAC11, CEACAM4, EBAG9, HOXB6, GRIPAP1, KLF7, ING4, ZFYVE16, AGTPBP1, ZNF771, COL6A3, ZNF713, ZFY, NFATC3, HPS1, CST7, PEX10, STX18, LPA, ZNF654, TNFRSF6B, ZFR2, MATCAP1, SREBF2, EXOSC1, LDLRAP1, DHRS12, TBC1D22A, MPEG1, LGALS9B, UBE2A, RTN4RL1, IRAK1BP1, ZC3H12A, ATRX, CD69, DIP2A, ECPAS, SOX30, ATOH7, ANP32E, NBPF9, RAD18, CHTF8, SHPRH, SOCS3, IGFBPL1, LYPD4, NR1D2, SLC12A8, FAM209B, SP100, FRAS1, TRIM13, CDADC1, RBM15B, CARMIL1, UBE2I, FCN1, DIDO1, LRRC45, GEMIN8, ZNF580, NFATC2IP, MAGEA2, CCNT2, CHST1, PPL, WIPF2, IFFO2, NLE1, ZNF565, HDAC10, INHBB, CNTROB, ANKRD7, COL13A1, TAFA3, CRHR2, SPRY1, SPAST, CTNND1, TRIM73, SLC8A3, COL16A1, CD300A, SERPINE1, NSD3, HELLS, ERAP1, OSBPL7, NSL1, SV2B, ATXN2L, CASP3, IKZF5, SPTBN4, OLA1, TRMT61A, ST3GAL5, NF2, CSHL1, PCSK4, ACTA2, FLVCR1, FDXACB1, SORCS1, CCDC191, IL25, CCL3, CCN5, TSC1, VWA1, BEND6, CELF5, ATAD5, BAZ2A, TRIM43, SAMD10, VAX2, NTN5, PCIF1, NDN, FSBP, BAIAP2, KLHL29, CILP, LRRC1, PLEKHN1, ADAMTSL3, NEDD1, SUV39H2, IER3, LMTK1, WTIP, ATP2B1, NHSL2, ANAPC11, CNTNAP5, CCL3L3, SERPINB2
Column: 2020_254987_DEBOER_TABLE_SUPPL.xlsx-2_fold_up-2_fold_up_in_at_least_2_groups

Genes (26): HNRNPH3, H3-4, JUNB, RFNG, MAFF, NFKBIZ, CXCL1, FOXO6, SLC25A24, NFATC1, NACC1, NFKB2, TMEM217, CXCL2, SLC25A3, CCL4L2, NFKBIA, ZNF398, RGS12, BRCA1, BTG2, HMGXB4, TBC1D21, PKD1, AS3MT, CXCL8
Column: 2020_254987_DEBOER_TABLE_SUPPL.xlsx-2_fold_up-2_fold_up_in_all_3_groups

Genes (190): ANKHD1, SNX29, CD1E, OR8U9, TCP10L, CLEC2D, F8, ZNF510, PARP3, DND1, SAMD13, PRR14L, EIF6, KLHL29, GPX5, NBPF14, SULT2B1, COA8, ANG, ANKRD23, RAB40A, GCH1, GAGE4, SYT3, HIVEP3, PLA2G10, ALG8, ARL17A, B3GALNT1, PPP1R3D, ALDH1L2, POLR1B, SMN2, APPBP2, SIDT1, BAGE5, SMIM43, PTPRU, FYN, EFR3B, UTY, NYNRIN, MGAM, NPNT, DNHD1, GGTLC1, WTAP, WFDC10B, SEMA3F, MAX, SRP54, ICA1, SCRN3, OPRD1, SYDE2, CMPK2, ZMYM3, MLC1, USH1G, MAGEA11, C16orf54, ZNF285, PPIL3, CPXM1, CDYL2, KCNQ2, EPS8L3, DLK2, CROCC, INTS14, NUTM2A, C2orf15, SZT2, CISD3, ARSK, TEDDM1, ZNF616, CAMKV, TMPRSS13, NBPF3, STK32C, FKBP1B, FBXL17, GPR19, MAP3K12, PLCD3, TPD52, ZNF57, ADGRA3, F8A3, NOC4L, SERPINA10, PHF14, DIS3, IL17C, MBLAC1, ZNF114, SPATC1, NEURL4, HMGA2, TNFRSF4, DEPDC7, PORCN, USP32, UTRN, GRB14, FBXO4, SLC9B1, MRM1, EPHX4, KCTD21, KIR2DL1, FXN, GAB3, GAGE12E, IGSF8, TEKT1, GNGT2, PDCD11, PIK3R6, GMPPA, MFAP2, GPC5, ATXN2L, TCF23, UCN, ALDOA, SCX, S100A14, BOLA2B, ADAM17, ATP8A1, NUP155, MYCN, PRMT2, GPR176, ARMCX3, GP6, HGD, ITGA9, SIGLEC5, ZNF43, GAGE12G, CEP170, ROPN1B, ARHGAP8, SLX9, XCR1, ZDHHC9, RDM1, DUSP7, ACSS2, MRNIP, SHISA4, ARPC2, NF1, GAGE2B, VWA8, USP46, KCNK4, ZHX1, ZNF436, ANKRD20A1, TRPM7, PTX4, NKIRAS2, ZNF346, RABGGTA, SLC27A6, SYNRG, MXRA7, GAGE12H, PCDH10, PTP4A3, ANKRD6, TRIO, WDR4, OSBPL11, TMEM151A, TBXAS1, CACNB1, PAX3, HNRNPUL1, BCL2L14, FAABTP, TIMM13, ZBTB16, CATSPER2, EIF5, EPB41L5
Column: 2020_254987_DEBOER_TABLE_SUPPL.xlsx-2_fold_down-2_fold_down_in_at_least_2_groups

Genes (15): AKT1, PDE6C, DIRAS2, SAXO6, SLC9B2, EPS8L2, CBARP, ARFIP1, CMTM3, DNASE1L1, ARHGAP11B, RIOX2, FAIM, OR2A14, ENTPD6
Column: 2020_254987_DEBOER_TABLE_SUPPL.xlsx-2_fold_down-2_fold_down_in_all_3_groups

Paper: PMC8634188
